Paper: PMC6830252
Source: Rummagene, which extracts columns of genes from supplementary tables. Genes are given as human symbols even where the study used another organism, and not in the table's order.

Column: IRNF_41_1669460.nxml--Degree_top_10
Caption: PPI network and the nodes in the three significant network modules are listed in **Table 3**  The top 10 protein-protein interaction (PPI) network nodes and the module nodesNodesCOL1A2COL3A1COL5A1COL9A1COL4A1COL21A1
Genes (10): CDC27, SMAD4, CDC42, CUL2, CUL3, FBXW7, VEGFA, KAT2B, RB1, GSK3B

Column: IRNF_41_1669460.nxml--Module-B
Genes (15): UBE4A, FBXW7, CDC27, FBXL19, RNF19A, CUL3, ASB1, CUL2, UBE2K, RNF111, PJA2, SIAH1, ASB7, TRIM36, UBE2V1

Column: IRNF_41_1669460.nxml--Unnamed_4
Genes (11): TMED7, KDELR2, KIF21A, DYNC1LI2, USO1, STX5, RACGAP1, KIF3A, COG3, DYNC1I1, KIF23

Column: IRNF_41_1669460.nxml--Unnamed_6
Genes (6): COL5A1, COL21A1, COL9A1, COL1A2, COL4A1, COL3A1
